Gene lists read by software from the paper's tables and supplementary files (Rummagene). Names were converted to human gene symbols, whatever the organism studied; row order is not kept.

Genes (7): CCL3 CLEC4E CXCL2 CXCL3 IL1A IL1B LCN2
Column: cancers-13-05590.nxml--Gene
Caption: Probes were selected using JetSet optimization, and the average expression of the macrophage signature (**Table 1**)  Macrophage-associated genes highly upregulated by FEC + oHSV-1 therapyLCN2CXCL2SAA3CXCL3CCL3IL1AIL1BCLEC4E

Paper: PMC8582648
